Gene lists read by software from the paper's tables and supplementary files (Rummagene). Names were converted to human gene symbols, whatever the organism studied; row order is not kept.

Genes (268): STRA6, TCAP, ACVR2B, SLC4A8, UNC93B1, ADAMTS13, CHMP1B, IGF2R, SLC16A5, OGN, SNRPN, NMU, FOXJ1, CRYL1, ISX, CLDN14, HTR2B, AURKA, SQSTM1, FGFR3, HMGA2, CCL18, DUSP4, FAIM2, PDE6H, ROCK2, TAS1R1, VPS37A, HEY1, PRKAR2B, KCNK4, TFDP2, DPP8, HOXB9, ATP7A, TLR1, RAB27A, CCR3, CD300A, DMTN, JAK2, GLI3, FGR, CCL8, PLOD1, RTN4RL1, SDHAF2, FLOT2, TGFB1, NSDHL, BNIP3L, SLK, MED18, FGF10, ICAM3, HOXD9, OR8J2, CARMIL2, CDK5RAP3, PTK2, TOMM20, GJA1, ADRA2B, AGTR2, RASA3, SS18L1, HACD2, PDE4D, SLC25A25, DYNC1I1, ITGA3, BANP, CYP7A1, ROMO1, KCNH2, ADCY6, HYOU1, DUSP10, PARN, WDR74, TRIM27, MTPN, ADAR, ST3GAL3, NMNAT1, SYT16, GFRA3, STYX, PIK3R2, IGFBP5, SGPL1, CSNK2A2, TEKT3, FUNDC2, CALM3, BMPR2, HACE1, SLC66A1, CTSB, AIMP2, ZNRF2, NUMA1, TNF, CHGA, ERI1, QPCT, SLC36A1, TNKS, WBP1, CDKL2, EFNA5, PPA2, RREB1, CHRNA10, HSPD1, MDN1, ZNF385B, SYTL1, ETS1, DENND1A, RTN4R, MUSK, FABP4, RIPK4, IRAK1, KANSL1, CPEB1, OR3A1, ABCB8, DUSP19, TAF7, OR4L1, FANCC, THBS1, HRH2, SBDS, PARD3, GNG13, CHTOP, ABCA1, PHLDB2, BMP15, PITX3, SPAG17, DDIT3, DCC, PTPN6, IVL, DEAF1, VANGL2, LNPEP, CDK5RAP2, RIMS1, NYX, PPEF1, DNAJA3, NELL2, TXNDC2, UQCRQ, DYNC1LI2, HS3ST4, TWF2, AKAP4, CTTNBP2, SLC67A1, RB1, TUBA3D, GPM6A, DHCR7, PLAUR, NQO1, ITGA5, DCTN4, CENPE, MAGEL2, BYSL, CDC20, NLRP2B, PLA2G6, SYP, PALM, ETS2, GNPTAB, TXNDC12, SPAG9, HKDC1, SOS1, CNOT7, DACT3, CCL23, STAT5A, PFKM, RHOJ, CDK5, HSP90AA1, TENT4A, MICALL2, PACS2, GSDME, CARM1, NRARP, NPSR1, ADAM11, CCL3, NOD1, DMRT1, PSMC3, USB1, OR5H2, ITGAX, TLR2, FIS1, RBL1, SNRPD2, TAF12, LAMC2, SUPV3L1, MCUB, AKT1S1, ATOH1, PAK3, RNPC3, PSMD9, LAMP1, ESPN, RGCC, COX14, MBTPS2, MRPL50, DCTD, CYB5R5, FLOT1, SNRNP70, GABRB2, MMP14, TGFBR3, LDB1, OR6C4, ITIH1, GLRX5, PAIP2, PICALM, MYL4, ANXA1, STAG3, TBPL1, DCAF1, STRA8, C2CD5, ATP5MC2, DDN, POGLUT1, BNIP3, RFC3, MITD1, FGD2, PLPPR5, OR2T5, CHN2, FBXW7, AGTR1, GCSAM, SYTL4, CCL1, MYO15A, ACE, CHST5, CREM
Column: pone.0200003.s006.txt--Unnamed_574

Genes (273): NPFFR1, TAS2R50, SNX21, FZR1, HSPD1, SCNN1D, BLOC1S1, RAB11A, AURKB, EEF1A2, CAPN3, ADRA1D, KRTAP3-1, CPAP, NCOA1, UBASH3B, CYBA, GDF6, PCSK6, SLAIN2, GPI, LYZ, SMARCB1, CROCC, INPP5K, PRM1, FGA, PDE2A, UGGT2, S100A16, HLA-DRB5, ATP6V0C, MED6, HSF1, MAS1, HAUS8, PML, LATS2, C1GALT1, SYT5, CCL28, SORBS1, PDE6C, BBS2, PENK, RIGI, BMP8B, NRXN2, NDUFS6, UQCRB, EIF4A2, PAK1, GNAT1, UBXN2A, HOXA2, NF1, TNK2, DISC1, APOE, NKX2-1, KCNK1, SNCB, ABCD1, SIX1, LILRB1, AVP, NLRC5, ADNP, HIF1A, MAP3K12, NLGN1, COL4A3, A2M, AGTR2, ERRFI1, TAS2R4, TPP2, BCL2, RHOT2, SCAF11, CAMK2G, TADA3, GFI1, SS18L1, HLA-G, NEFL, IL2, PROK2, TOMM20, GLMN, PQBP1, MGAT5B, PADI3, NFATC4, SELENOS, SDHC, GNPTAB, SAP130, AMPD3, NR4A3, TPPP, RNF24, HSD17B4, TSG101, SCIMP, PSMC3, PSMD2, PTCH1, GAL, LHX2, FOXK1, RBBP4, UNC13B, CHRM5, MED10, CD84, BRCA1, PLK1, WIPF2, RBBP8, NRBF2, CDC42SE1, PIP4K2B, MTOR, OPRK1, APOBEC3F, FGFR1, MAPK9, PRKCA, POLR3D, PLXNB1, CDY1, RNASEH2A, OPHN1, FSTL4, RNF2, PKD1L3, GIPC1, SLC9A6, PSMC4, ERCC2, BEST2, YIPF3, EFHD1, CPM, KCNK12, ZIC1, TIMELESS, MARK4, SCMH1, CDC42BPA, ATXN1L, RHOQ, MICB, TOMM40L, CAMK2A, OR2G3, RACK1, RNMT, CD28, DSC2, SPNS3, CCL8, TBC1D21, ABCC8, NMT1, AKT1, GRINA, SNX1, STRBP, ANO1, CMTM5, IDS, PIGU, IL27RA, BMP2, MAFB, KDF1, PLCB1, MST1, GPR173, SHMT1, NUDT21, OR3A2, RFC3, XDH, RARA, PIGB, PIK3CG, ZRSR2, CCL20, CLCN3, NOC3L, PRKD3, MKKS, CXCL14, INPP5D, PPM1A, KLK5, RAP1GAP2, MYO7B, CDK7, ECD, DDB1, KNG1, TOMM7, B3GNT3, VCAM1, NIPBL, ACTR2, NIFK, OR2M4, PPP3CB, TBC1D17, IL2RA, QPCTL, PRKAG1, GBA1, CNR1, RNASEH2C, PACSIN3, MAP3K1, RNF144B, ARID3A, CRIP1, OR5D13, PAM16, CDKN1C, APOH, SEMA4B, PLS1, SPTBN4, RPTOR, TOMM5, CRH, PSMB3, SLC39A1, RBM14, MYCN, DNAAF11, PDS5A, SP3, SFRP1, ACVR1B, CDKN3, C2CD5, HSD3B2, USP6, ODAD2, HEY2, RANGAP1, PLEKHA1, PRR5L, TNNI1, VAT1, SLPI, PDGFA, PINK1, H2AC16, RHOG, NOS3, ETV4, KCTD16, TERF2IP, VAV2, CASP8AP2, CHST1, PPP1CA, HS6ST1, IL17F, TOP2B, SAR1B, NUDT18
Column: pone.0200003.s006.txt--Unnamed_575

Genes (266): THRA, NRP2, MBOAT4, ADK, SCGB1A1, RPL13, NPTN, KDM5A, UQCRHL, AMOT, CCL2, FOXA2, OPA3, GPR155, MAGED1, BBC3, PNOC, PDPK1, AQP9, AKAP13, CDKN2AIP, NR2E1, PLA2G1B, INHBA, CDK5R2, AJUBA, FMR1, ADAM8, PRMT1, PSMB5, KEAP1, PF4, OR2A4, NPEPPS, ADIPOR1, SMARCAD1, MYO6, ITGA1, TCP1, C2CD4A, OLFM3, CCDC124, NUP50, VPS28, PITX1, HDAC7, CTDSP2, SLC25A22, OR4D6, AGXT2, MAP2K6, NFKBIL1, MAP3K5, TFDP1, PLA2G4C, PKD2, SRR, KDM3A, CERS2, TUBA3C, TNNT2, NDP, GPIHBP1, FGFR4, CD86, PSMG2, TSPO, FGF10, HPRT1, IL1R1, BCAN, CX3CR1, CSRNP2, OR6C70, MERTK, OLFM4, TNFAIP3, CASP1, MRPS7, CDK10, PRKDC, RPE65, SLC8B1, TPM4, COPS5, ADSS1, ANXA1, KEL, TFRC, LIME1, FBXO30, NCK1, ATP6V1B1, MYBPC2, AXL, SLC9A8, BCL10, TNF, MCPH1, SYT3, PAX5, RAB14, CLN3, RASA3, IGF2, FLRT2, TONSL, H1-7, TOP1, NDUFS4, TBC1D1, DOCK1, GRIN2D, LRRCC1, CYB5R1, UBD, IST1, TRPM3, LCP1, CYC1, UGCG, NEK6, CHRM3, NTN1, RPS28, PAM, F2, ABCB6, KRIT1, KDR, MELTF, MMP13, TFAP2C, ST3GAL3, CLRN1, ZFPM1, VIPR1, SPAG11B, OAZ3, RCAN3, TRIB2, KCNIP3, HES5, CD36, NDNF, CABP5, DENND5A, PAPSS1, GNAS, CCL1, MBOAT2, SLC5A3, BID, IL20RB, CNR2, ADAM17, SLC4A9, ACACB, IMMP1L, SLITRK6, DNAJB2, SLC6A4, LATS1, GRIN1, HLX, DNAAF6, ARHGEF5, GYS2, ENPP1, STMN4, CTLA4, KDM6B, ACTR5, KAT2B, SOX17, STAT5B, ANTXR2, ABCC4, RAP2A, TRIM28, ZRANB2, SPAG9, SEC24C, UTP14A, PSMC5, SLX4, OXT, HFE, DDR1, MYORG, ATL1, NTF4, RPL23A, IL1B, PRPF3, RPGRIP1L, TBC1D5, IQCB1, VIPAS39, CAVIN4, SNCA, FZD8, STK4, EBI3, SEMA4D, CHST14, PLXNA2, DNAH17, MED10, KDM2B, FHOD1, SGCG, MACROH2A2, FCN3, CD9, RAB21, OPRD1, CCL24, MTPN, DEFA6, TGFB3, DICER1, GPER1, ANAPC5, STOM, TIAM1, ABCB11, FZR1, RNASE9, TMEM190, LPAR3, SLC8A1, HEG1, HSF2BP, EXO1, MORF4L2, TMPRSS3, CD59, ANKRD2, NFIL3, NBR1, BMPR1A, STX4, IL23A, PINX1, LGMN, APRT, PDCD11, GATA3, PHF20, SLC9A1, AMN, MRPL22, CHN1, ALG14, IFNA17, HSPA8, TRIB3, SUMO1, STAT3, ARHGAP32, CASP2, POLQ, UBE2C, ARL6IP1, FARS2
Column: pone.0200003.s006.txt--Unnamed_576

Genes (267): CIB1, RAP1GDS1, HAX1, FLT1, FBXL14, UBE2L3, GCKR, SHPK, VCL, CSNK1D, KBTBD8, PAXIP1, ALDH3A2, CCZ1B, DNAH9, MMP16, UHRF2, VTI1A, HSP90AB1, MTRF1L, PMAIP1, LANCL1, CALCA, RGN, IDO2, PARD6A, NTRK2, SPAG6, ABCA5, PHF7, DMP1, IL22RA1, SBK1, PDGFB, MAPK3, COPB1, MCM7, HHLA2, CRH, SRGAP2, ATP6V0A2, RPS27, HNRNPD, EDA, ATP5IF1, HCFC1, EGR1, PIK3R1, HEPH, ADRA2A, SYT1, KIF3B, CRTC2, BATF, RANGRF, TRIM13, APCDD1, ATP5MC1, TRDN, OLFM4, STX3, PSMC6, STMN3, CNTD1, RUNX3, ZCCHC12, CCDC39, ADAMTSL1, NDFIP1, PARP1, MECP2, RC3H1, NDUFB7, MMP9, POLG2, PCDHA8, TNS4, SLC30A3, RAB27A, NRG2, GPER1, HOXD9, GCLC, RNF168, RDH5, AMBP, IFNG, MAPK8IP1, NDN, TBC1D1, CCT6A, NFE2L3, MED28, WTAP, CCNC, RHBDF2, ZMAT2, TARDBP, RAN, CEBPB, HPRT1, DDIT3, ID2, PDE5A, CTNNB1, SIN3B, NDE1, CD300A, KCNMA1, FAM162A, RAB33B, HTATIP2, TFDP1, PCDHB7, AGT, SLC39A12, OR2L13, CUL4B, DAXX, EP300, TNNT2, BMP4, BAD, ACAD9, KIF2B, HOMER2, SH3KBP1, RNASEH2B, NOTCH3, PREX2, FASTK, NEIL1, PSPN, GTF2A1, VAMP3, AHSA1, PAH, OR8D2, CLTCL1, MOAP1, SLC2A8, PUM2, TBX5, RFX8, SLC30A8, NCF4, RCC1, KLRC1, PRX, PIK3CA, NLGN4X, IFT54, CALCR, RPA2, SIRT3, H4C2, ZNF680, AMHR2, PCYOX1, BRAF, RENBP, SLC30A2, VCP, SIGLEC14, HIF1AN, DNAH17, ERBB2, NGEF, TAS2R42, NSDHL, SLC38A2, DTNBP1, NOTCH2, CERS2, ABL1, FIS1, ELL, LMTK2, PRKCZ, PSMB6, CCKAR, PHB2, AZGP1, CAPN14, VWC2L, SPATA6, GPRC5B, JADE1, ITPR2, DAB2, DLG1, CNGB1, GHRL, CLEC2D, BCL10, RPL13, PEX5, CBX8, ATP5PB, EGFL7, MAP2K2, BCAP31, BABAM1, SGPL1, AMIGO1, CAT, DCN, VTN, SPATA32, HOGA1, NR4A3, OCA2, OXTR, KCNB1, CSF2RB, IL1B, DACT1, CHST7, CAMKMT, PLXNA1, GXYLT1, SPATA31A3, CLPP, GBX2, ERCC2, SLC9A2, NTN4, BCKDK, MOS, FKBP15, AKIRIN2, GLUL, PABPC1, MRPL14, EDNRB, SLC8A1, EDN3, GNAS, CPEB4, SKP1, H1-2, TCEAL1, NCOA2, CTNNA2, CSF3R, POU6F1, GLMN, PIP4K2C, EPHA7, SNTG1, REEP2, INSR, GIPR, CEACAM1, GPHRA, IKBKB, EHD3, CLASP1, OCSTAMP, FBXO31, ACOT8, USP17L2, FGB, CALB2, CLU, SLC5A12, IGF2R
Column: pone.0200003.s006.txt--Unnamed_577

Genes (267): HSPA6, MAP3K20, FN1, NDST1, RNF5, FLRT1, RIF1, ILF3, PDIA4, SMAD9, OTX2, ADRA2A, GLIPR2, SLC13A5, CRB2, VNN1, HSD17B11, SLCO1C1, APOA2, CETN1, GOLGA2, SRP9, BBS1, TIMM13, SMPDL3B, PSMD1, ICOS, ENPEP, PEG3, ID3, PPP1R9A, NDUFAF3, CACNA1C, TAF2, CCRL2, TRAF6, NCAM1, FGF9, PAGR1, PA2G4, PLSCR1, NFATC4, ZNF268, MICU2, CREB3L1, RFX8, MSTN, FGA, MAD2L2, SET, NPVF, PYCARD, ST6GALNAC3, NPPA, FGF10, MOCS3, AMOT, FABP7, BDH1, UGT1A9, ROS1, PYGO2, GUCY2F, SLC9A7, LSM14A, TNP1, MAP3K14, CRLF1, SLC6A17, YWHAE, NOTCH1, RXRG, WWC1, DNM1L, WNT10B, CSNK1E, MOK, AGRN, SLC24A5, SYTL5, CNR2, SIRT1, ITPKC, DAD1, DDX25, PIP, CHEK1, MAPK1, TPCN2, CRMP1, B4GALT2, TPP1, SSTR3, TSPY1, PARD3, EIF2AK2, OR10H4, KRTAP10-6, ABCD4, KLRC4-KLRK1, DCK, PIK3CG, EZR, PDCD6IP, P2RY1, THY1, ATP6V0A4, KCNE1, SOCS5, FCN1, DDX19B, DHFR, CRACR2B, CEP164, ECE2, ANG, DEFB103B, PIK3R1, MBD3, PLXNB2, PDK1, HMGA2, GABRD, HMGCS2, RHOB, PCDHB9, MRTO4, ETV4, GAD1, ATP6V1A, ARL2, SLC4A5, CLN3, ALDH4A1, RGCC, NR5A2, ADAM7, OR5K3, MRPL23, KIF5A, RBM39, TERF2, PGLYRP3, TLR1, TIMM50, INPP5A, ISG15, KCND2, DMD, DLG2, SDC4, CUL7, AURKB, AHSA1, DDX51, DYNC1LI1, IL21, UPK3B, RAB32, TBX10, EPHA10, LGI1, LEF1, CXCL13, NUP62, ITIH3, EN1, PLK2, ENPP6, EDA, PPP1CB, LDB2, OGA, ANP32A, PIKFYVE, SYNGR3, UQCRB, TMEM100, NOX1, PCID2, FGF4, NME6, TESPA1, WRN, FOXP3, COMT, MAPK8IP3, PF4V1, SEC22C, DENND5A, PDLIM5, PIK3R4, RNGTT, HAS2, CTNNB1, BRD8, PSEN1, TRIM75, OCA2, EIF3CL, LTN1, KCTD13, FOXA2, CNOT7, PHLDB2, VDAC2, FZD5, PROX1, PATZ1, ADRB2, ADA, CHAT, ACAD9, QDPR, KRT8, THBS1, CENPI, CDK20, CALHM4, PLXNA2, IFNA2, IKZF1, CNNM4, STK25, OR5W2, MED12, KIF1B, IRAK4, SLC39A5, DNMT1, CTSH, IER3, GATA3, AGO1, MMGT1, TMPRSS3, ITGA1, NDC80, ARIH1, HKDC1, SPTBN4, SUMF1, DMAP1, DYRK1A, CREB1, MSX2, SKI, PELO, AATF, CCK, SBF2, MAPK8IP1, LCP2, TCF7, PMP22, LAMTOR5, RALA, JPH3, PPP1R12A, DAGLB, IGFBP5, PTPN6, MMP16, TRPM7, MAP1LC3A, SOX17, MMP13
Column: pone.0200003.s006.txt--Unnamed_578

Genes (263): STMN1, UGT2B4, RASSF3, ACVRL1, MAPK9, SRF, FOXP1, ARF6, STK24, TNFRSF11B, CEPT1, OR2A25, SHANK2, ARHGAP1, BHLHA15, PYGO1, CDC25C, ISX, ZFP91, KLHL7, MXI1, TTK, TPR, SFRP1, SNAP23, RRBP1, HYAL1, PPARD, MESP1, NR1D2, EIF2AK4, MBNL3, ADIRF, SEMA5B, RPS7, PTPRN, EFNB1, SLC25A5, RIN3, TMEM33, APOD, ERO1B, ALDH16A1, EPHA2, FFAR1, TLR2, NLGN3, CRHR2, AKR1C3, MAPT, RASGRP1, PLK3, ATRX, TUBB, HPN, ERBIN, SDK2, AIMP1, FGF8, PIK3R1, EIF4EBP1, ROCK1, DUSP6, IMMP2L, EPAS1, EDN1, NUP37, UBR1, CPS1, MAP1LC3C, COX6A1, UGT1A3, ERMN, CAV1, UCHL5, NPFFR2, SERPINB2, PLS1, TMEM185A, PSMB10, WWC1, SLC24A1, FGFR3, JAK3, PHEX, MSH4, BAZ2A, PRLR, ASPH, MTBP, ERBB3, CSF2RB, CTSB, LDLRAD4, PRM1, CAV2, GAPDH, FGF19, TNFRSF14, WWP2, CCN1, COPG2, UTP11, OR10Z1, CHRM1, ATP6V0D2, PHF8, TPSD1, FAM13B, SHARPIN, ATP6AP1, SDF4, RAB1A, SEMA4C, HTR2B, MTF1, TAB3, BMP1, SLC25A17, SLC35B1, BST2, OAZ1, PIK3AP1, TBL1X, SPAG16, DPYSL5, FLT3LG, APP, HSF1, HSD17B12, PDGFRA, SEMA5A, SH3PXD2B, RAB3A, ITGAV, BCKDK, LHX2, CYB5R3, CCL11, TCP1, APEX1, NPM1, H2AC12, FBXL5, RNF17, TFRC, STOM, CD8A, TFAP2D, SUSD4, ELOC, AOC3, CLCN7, FCGRT, THRA, PDXP, SRC, PTK2B, CAPZA3, NPPA, PARP11, PSMD2, SERINC5, PES1, POLR2E, VANGL2, KCNE2, ADCY8, MAF1, SRPK3, TNFSF18, KNG1, TNIK, GAD2, UTP3, EIF4B, ADRB1, GOT1, RAB6A, KBTBD13, PDE6H, CADPS, RCC2, CUL4A, RPS19, RECQL4, CLNS1A, ZNF207, GSK3B, AP2B1, RORB, SP100, SLC30A2, DYNC1H1, BLM, WTAP, GABBR2, FRMD6, DPP6, RGCC, IL31RA, GNA12, SEZ6L, CTPS1, HLA-E, IL10, CDC34, H1-3, CACNG2, SIX4, CRP, MUTYH, UQCRQ, NPPB, RNF31, MYOCD, NRBF2, HDAC6, LRP1, MVD, FUS, ATRAID, NDUFA11, ANG, LTBR, KDM1A, NFATC4, RCC1, LRP2, ZSWIM7, DRD2, ABL1, P2RY2, POU6F2, PPM1L, WNT3A, SGSM2, TRRAP, OR10H4, ARRB2, ADORA2A, NME2, BACE2, LASP1, CALU, TAF9, SYNJ2BP, PTPRC, AMBP, ATP2B2, SRPK1, DCBLD2, KCNAB2, ATP12A, A2ML1, VAV2, ABR, ATP6V1A, POLR2K, TAL1, RGS17, OR9A4, GOLT1A
Column: pone.0200003.s006.txt--Unnamed_579

Genes (267): FBXL22, ADAM8, GNB1, IFI16, ATP5F1C, RIPK1, ACSBG1, PUM2, IAPP, BFSP1, CDK1, CCL16, NUBP1, MBD3, TUBAL3, PSMG1, PIK3R2, CLEC3B, WNT10B, DMC1, CENPV, IFNA7, P2RY2, RNF157, BRDT, ACKR3, SPAG5, PXK, ABL1, SLC2A12, ITGA3, GDF9, NHERF1, PRKRA, PIP5K1B, TUBG2, ZNF35, CAPN3, FGFR1OP2, LHX3, PSMA1, SLC1A2, ATL1, FGD4, SMG6, TDRP, SPMAP2, POU4F1, SLC17A3, TGFBR3, ID2, RIPK3, CNOT1, MOGAT3, LAMA5, EPO, SLC6A8, GRIK4, MRAS, GDF15, NHEJ1, ROR2, TIMP2, CLEC2D, FGFR2, SNX8, AGXT2, DSE, SLC25A12, SATB1, ACOT7, SS18L1, CALM3, ATP5F1E, CPEB2, CRISP1, TOMM22, RNF40, OR56A3, RBL1, MSL2, ASCL1, VCX2, WASF2, TSPO, CRIPTO, SLC17A7, JAK3, PNPT1, FBXO5, UCP2, EMD, NGF, PKD1, AHR, PCBP3, ROCK1, ARF6, TYMS, NPTX1, SLC30A4, NPAS4, MMP16, GNAI1, SLC25A5, ASPM, VPS41, EMP2, NECTIN4, ARHGEF28, MIDN, P2RY4, IL9, SPMIP6, SOX9, STK39, RFX6, CAV2, EPHA2, PSMD3, TMEM185A, CAMK2A, IRAK1, GCN1, PIGF, HMG20B, SPINK4, APOBEC3D, EXOSC3, SPON2, COL15A1, AHCYL2, PSMD11, CCKAR, ERBIN, OR5K2, PCSK5, WFDC12, EXTL1, RNF144A, TAL1, MAP3K15, F8, S100A7, TGFBR1, RUNX3, NCOA2, ART3, MIEF1, NDRG4, TLR2, CPNE6, FAM9B, PSME3, PDE10A, HEPHL1, MDFI, RERG, SQSTM1, GPHN, PMPCB, DTWD2, DNAJC28, HOXA5, FOXF1, NR0B2, ATG13, RAC1, UTP15, MELTF, LMOD1, RGPD6, SLPI, ROCK2, SMG1, CARS2, FES, DOCK7, MED27, SIN3A, ERI1, CTSK, ELANE, GSPT1, RHBDF1, CDK5RAP2, TRIML2, SFXN2, STK24, CSNK1D, ADGRD1, KCNAB1, ATP1A4, CYB5R1, KRAS, PAK2, PRAMEF8, SGPL1, CRB2, SLC25A6, FAM110C, MGAT1, MYOC, MIF, NCS1, UNC5A, AMELX, OR2V1, SLC35D1, PKN1, SUN1, PHB2, H4C2, FGD5, MIOX, S100A9, ORC4, CORIN, GIP, ATE1, MCL1, NTRK2, CHRNA5, ABCB6, MYBBP1A, WDR82, SMARCB1, KLRC2, TRIP11, BDNF, GLI3, DNAAF5, ACSL1, SNX18, DHTKD1, TRIM43B, CHRNB4, FGF2, ASB4, EEF1A1, COL14A1, CDC7, PIN1, CLEC16A, EPHA4, CSPG4, FFAR2, CD80, EPHA7, FGD2, RPL29, GHRHR, MSX2, UBE3A, MAFG, GLI2, YIPF4, PI4K2A, CADM3, MSL1, C1orf52, TCN2, UPF1, CDK16, AGAP1, OR5H2, VAC14
Column: pone.0200003.s006.txt--Unnamed_580

Genes (265): EPHB1, CHERP, PTCD3, SYNPO2, BCAS3, UBE2K, UBE2Q1, TRH, GABRA5, VEGFA, INTS12, ABCE1, IL1R2, CCL21, SOX17, CAMK2A, SHC1, MAPK14, FSCN1, POLR3A, ERBB4, GFI1, GCNT2, SLC16A7, RNF10, CHEK1, ITGA6, TRPV1, SARM1, ITM2B, WHAMM, NPHP4, IGFBP3, ACSBG2, FGF14, CHRNA7, MED13, SGPL1, PPP2CA, PCOLCE2, GALNT10, TBC1D20, TLE4, HACD4, COX6B2, SIRT1, AXIN1, PSMD9, AQP4, OLFM1, CC2D1A, DYNC2H1, PGP, PRDM4, TYR, MARVELD2, CD247, EIF5A2, SERP2, AGT, SERPING1, FGF12, AJUBA, ACAT1, MRPS7, UCHL1, ZEB2, VASP, RAG1, HIPK4, AKAP5, SCAMP5, CACNB1, RAPGEF3, MYD88, SLC4A4, PLCB2, MAPK9, HECTD4, RPA2, TUBB1, SMG6, MAP4K1, PANK4, SBNO2, NDEL1, ZMYND8, PACSIN2, RBM22, CDCA7L, MYCBP, MTDH, DUSP22, AP1M2, FLACC1, NPHS1, KIF18A, ZSWIM9, NME8, JAK3, RBCK1, EEF2, JUNB, KIAA0319L, DAXX, NAA60, CPLX1, VPS54, ARSJ, AGO3, ATG13, GATA3, ROS1, ABL1, GRIN2C, GRM7, AKR7L, NFKBIB, PLPPR2, MYO16, RAB21, PTPN22, CCDC88B, S100A9, NODAL, ODAD1, SMAD6, ATXN1L, PDE4B, ATP1B2, ACTN4, SMAD7, IFI35, EEF1A1, P2RY6, BST2, RPS6KB1, TIAM1, BMP6, CHM, TIMELESS, COX4I1, APOA4, FOLH1, SON, USP53, ADAM9, PTGS2, RPS15, HYDIN, METTL1, TKT, GAD1, NOCT, RGS17, PRG3, FNBP1, TRIM62, TRIP12, PSMB4, SREBF1, ATP6AP1, NFE2L2, ZBTB7A, C2CD2L, CUL7, TARS3, CRK, EMD, TEK, RDX, BMF, SDCBP, CYTH1, RC3H2, PRKAB1, AQP6, SLC39A1, SUN2, EGF, H2BC18, KCTD12, NAPB, LPGAT1, HEY2, GABRE, RAB32, PPARGC1B, CCL26, GPIHBP1, PARN, MT3, HSD17B14, ALDH5A1, HYAL1, GRIN2A, KDM6B, DLX5, BOK, MUC21, HMGCS1, MAP3K20, GPM6A, DERL1, OR10J1, NR0B2, MYOF, C6, ORMDL3, NUP133, E2F4, RBM47, TTN, NLGN4Y, AMFR, CAV1, NKX2-6, PSMD4, TMEM115, HCLS1, CLU, PPP1CA, NEDD4L, STXBP4, TRIM35, CLDN16, PSMD6, PYGO1, CXXC5, TARDBP, SYN2, KL, PF4, PRKCA, SEMA4D, MAP3K13, SLC40A1, SOX9, SLC11A2, ZNF567, GADD45A, MRPS15, U2AF2, RAB10, NEK4, HHIP, RRAGB, TAOK3, BIRC7, AXIN2, STIM2, GPX1, TLK1, TMEM126B, CTSV, PSMD10, ATOH8, NLRP12, SERPINI2, FNTB, PKHD1, GAS6, NFE2L3, FOXO3, EZR
Column: pone.0200003.s006.txt--Unnamed_581

Genes (268): STX3, NTSR1, CCR7, PLK1, CENPI, KHDRBS1, STAT1, JUN, PPM1A, AP2B1, ABCA1, UBAP2L, IL3, SYK, ADCY1, SMCP, TIAL1, NPNT, ITPKA, SLIT1, PDE5A, HAMP, HEYL, FGF9, ABCC9, RAB18, ITGB3, OR51E2, UNC50, RANGAP1, PDGFA, XCL1, GRM6, SRPRB, CNOT6L, SLC38A4, MBOAT1, TLR2, RALGAPA2, PANX2, PIK3CA, CCL7, FBXW11, MYH4, TRPM4, DVL1, PIM2, DCUN1D1, WNT9A, EPGN, TGFB1, ACVR2A, DDX1, KCND2, PKM, TTLL5, CAPN15, CHST15, RELB, AARSD1, MEFV, RPL11, LRRK1, FADD, GOLGA5, SPATA7, TBX6, ARPC3, MNS1, DHODH, C8B, P2RY11, PSMC2, DNAJB11, VPS33A, MT1A, LRRC70, WIPF1, TECPR1, ASPH, WNT10B, KLHL20, RP2, PRKDC, DAGLB, CALCA, IL3RA, SRSF11, E2F8, DENND4B, SMC1B, MRPS16, NUPR1, RNF17, CCNB1, FOXO4, BMP4, PLAAT2, PLCB3, UQCRFS1, OGT, SLC39A14, HOXA2, LGR6, TMEM203, CCL5, THRB, OR52K1, APPL1, AP3B1, MELTF, NFIB, RASGRP1, CARMIL1, NRP1, UVRAG, RETREG1, CFD, CDKN2A, COQ2, CRB1, OGN, ADORA1, IHH, RASA4, KMT2A, TMPRSS6, FZD5, AASS, DDIT3, RPS6KA4, CHMP4A, ALOX15, SNRPD2, ISCU, PRPS1L1, ATP6V0A2, KCNC1, SLC6A16, PABPC1L, SFPQ, MOGAT1, HLA-DQB1, SPARC, TFDP1, ORMDL1, CPNE6, SNF8, TAC3, TMEM163, RPL27, ERBIN, SSTR3, OSGEPL1, SMURF1, OR8B4, GUCY2C, SIX6, PDX1, UNC5D, TAL1, USP16, TRAF6, RNF185, RRAGC, TFEC, EIF4E2, SPOPL, PEPD, TAB1, RERE, CD1D, ASB4, PACSIN1, SLC9A4, NCOR1, GRID1, COPA, PRLR, IFT81, BCL6, TINAGL1, CLC, MGST3, TRIM26, IGF2BP1, PKP3, PSMD5, PDE1B, OR8J1, TUBE1, ADPRH, CDC14C, SERPINB3, GJA10, LRRK2, HLA-DMA, WAPL, PNKD, GRB10, ARSL, C5, CLN3, DIXDC1, ABHD14B, MLLT10, HOXC12, SEMA3B, EPHB3, PLA2G6, COP1, CX3CR1, TMEM70, DDX39B, WRAP53, ARHGAP8, HAUS5, HGF, TJP2, IMP4, PTN, NOS1, ATP6V1C2, PBLD, IPO5, CRKL, GLIS2, WDR45, SLC3A1, MAP2K1, ADCY10, MAP4K2, TACC1, CXCL13, BUD13, RPL17, SMPDL3A, MSX1, SLC30A10, IL12B, NOTCH1, PKD1, PIK3R2, NDC1, RABGAP1, GCN1, PPP2CA, TRIM32, FABP7, PDGFD, SOX18, NEURL1, CA9, MTCL1, ALKBH5, CEMIP, PLEKHA7, SELENOS, HOMER1, SLC6A6, STK24, SIRT2, GPC4, DNAJC6, ZSWIM6, RFC3, KRTAP23-1, GDPGP1
Column: pone.0200003.s006.txt--Unnamed_582

Genes (265): H3C12, TMOD1, CCL21, S100B, OR8U8, PHF1, TLR9, USP33, CHID1, PRNP, PRPF31, SCTR, BSX, UBP1, CASP3, LAT2, EIF2B1, CACNA1A, RASSF2, TRIM24, BAX, TFDP1, EPHA4, OPA1, PSEN1, RAF1, BMI1, FSTL3, LRRC15, GNAT1, ZMIZ2, TRPM3, KERA, MED28, BTK, WNT6, PCK1, HK1, ALDH5A1, STX11, RAB5A, ABAT, RGS4, TNFAIP3, NECTIN3, AAAS, DPP6, DPYSL3, DISP3, LMO1, DMBT1, CDK5, PSMD8, HLCS, DNMT3B, RER1, CD63, BMP1, RAD51, ZG16B, RAB42, CCDC39, LYN, KLC2, RPA1, BCL2, LHX3, LRAT, FLRT2, SH2D3A, PMCH, H3-3A, OR10W1, LGALS9, BACE1, CYB561, MTMR6, FGF16, C1QTNF9, STX18, RPS18, RPS29, KIT, NHLH2, CD1D, TMEFF2, UBE2D3, TMEM203, NDUFS8, SLC2A4, TNFSF10, MAVS, MTNR1A, OTUB1, SERINC4, PKP3, HYAL2, MMP19, PIK3C2B, FGF18, PLAGL2, DCLRE1A, RGS9BP, HPCA, CCL2, PVR, SCGB1A1, CLN8, EHD3, DBT, MARCKS, SRPK1, BAZ2A, CSNK1G1, MDN1, GRIN3B, DIS3L2, TFAP2A, PLCB4, MOS, OGN, GAR1, GABBR1, BMP2, TYK2, DAXX, ADA, HASPIN, ST3GAL5, FANCB, SVIL, ENTR1, NAPG, NFATC4, NRGN, LGALS3, IL10, TSSK3, UNC93B1, FLYWCH2, XPR1, IFT20, RTF1, IFT172, PAF1, KRTAP10-11, USP48, STX4, APP, ITPKA, TRADD, SNX3, INSR, COL7A1, CNGB1, GCG, TRAIP, OR4X1, FBXO5, SLC35A3, FOXD3, NFKBIA, STBD1, AASS, CAST, PROK2, CDC37, TVP23A, PSMD2, CSF3, RPL34, CALB1, OMA1, NAT16, FAP, ATP5MGL, RHOT1, DIRAS3, BMP8B, SNN, SOCS3, WDR5, CCR2, ZPR1, MAP3K4, TSPAN1, CA4, PARP1, HMGCS1, BIN2, BRK1, TIAM1, NDEL1, EPHB3, TMEM38A, CTNNB1, RAB7A, FOS, ADIG, DENND2A, HDAC9, HTRA2, AKT1S1, ARMC1, CDK1, PLA2G3, RPL10, MAPK3, FBXW7, ACSBG2, YWHAQ, DYNLRB2, GPC4, CD274, PSAP, POGLUT3, ANGPTL4, PLA2G2A, CAPN1, SLC24A4, NUP107, SSBP3, GPER1, XBP1, DYNC1LI1, ENPP2, OR51I1, EP300, SIN3A, ADRA2C, PDE4D, SIRT2, AGXT, CDH13, ZNF236, FIGNL1, SLC9A7, CNR1, GAL, SSTR1, SLC24A2, PRKAR1A, DEFB105A, KCNA1, SYT6, BRAT1, CITED2, LBR, USP14, SNX33, DLX1, SAA1, SHC1, PTGDR, ILF3, RPS27A, TBC1D10A, PROK1, WNT1, AHSG, PHF21A, KHSRP, DNAJC6, MAPK1, FBXW11
Column: pone.0200003.s006.txt--Unnamed_583

Genes (265): OR7G2, CD80, TNKS, KAT2B, PCSK1, OR8U9, GPER1, NR2F1, STK36, PRSS12, CD33, TOMM7, INPP5D, MYBPC3, LMO3, TRIM23, ANGPTL3, RNF150, RAB14, PLEKHG4, OGDH, FGF10, SMPD1, PCBP1, KCNJ12, TRNAU1AP, CCL3L1, PPID, ZIC1, ATF2, MYOCD, RSPH1, THRAP3, PRMT5, PHB2, GPRC5B, ATP6V1H, BRPF1, NLRC5, MYF6, KDM4E, ZPR1, BTK, GJA5, EDC4, RELT, NKX2-5, RCC2, NOG, GNAT1, H4C11, H4C16, AIM2, OR2T2, TTC12, IGFBP3, CHRM5, H2AC19, RALYL, PSMD7, GALNT18, ADGRL1, HGD, KCNK5, CLPX, BRD1, CSE1L, FGFR2, CYP51A1, KANK1, XAB2, GALC, DNAH5, MERTK, TCP1, ITGA8, RER1, NIPA1, NID1, KCNK18, CLDN15, GHR, ITGB1, BMPR1B, MRPS6, ZBTB16, KIF26A, CHRNA7, STX4, SULT1A3, AKT2, ATP2A1, APOM, ARFRP1, CUL3, TAF10, GSK3B, IP6K1, CHL1, GATA3, RAP1GAP2, RHOA, MTOR, GBA3, CYP27B1, CNTD1, GBP2, KL, ELAVL1, TNIP1, SYNPO, LGI1, OR5AK2, PRKCA, RPE65, MSRB2, KSR1, NRAP, CSNK1D, UGT1A6, AGTR2, BRAF, MAP3K5, TCAP, TGFA, SPG11, DMTN, CTSV, C5AR1, SLC38A3, TBC1D14, CDK13, MIXL1, H1-10, GPR161, PSMC3, S1PR5, TF, GAL, H2BC1, PIWIL2, FOXN4, SNX4, GRID2, NRP2, DAB2IP, MSH6, SEC13, TGFB3, ATP6V1D, FKRP, BIRC7, MECP2, CLASP1, ATAD5, PDE7A, ALKBH1, UHRF2, TGFB1, FES, HRK, TRIM8, IGFBP1, MCTP2, ADCY7, IFT57, DSTYK, CLIP3, CALM2, PODN, VCAN, CNR2, SERPINB7, SRGAP1, ATP6V1B2, UBE2D2, PCDHB3, GABRR1, ITCH, TNNC1, USP24, HIVEP3, NTSR1, NLRP8, PANK2, KCNV1, HEXB, FN1, IQGAP1, POMK, PLA2G4B, PIK3CG, CR1, HLA-DQA1, STIM2, PPM1A, METTL2B, RIPK1, DNM2, ETV7, SLITRK4, OR2T10, DMPK, NEDD9, ZFYVE9, CDK8, PRDX5, MRPS11, PRDM16, PTPN9, TMPRSS7, ADRM1, PLCE1, TXNDC9, PSMC1, DDX39B, MATN3, INPP5K, IRS4, PDCD5, PTPN1, SLAMF1, AGR2, CISH, RBPJ, SEMA3G, KCNG4, NOD1, IFNG, NFE2L2, NR6A1, USP35, CELSR2, FAS, TMBIM6, SREBF2, CPE, ANK1, POGLUT2, ARFGEF2, MYO1D, RNF19A, DOP1B, LRIT1, TUBA1A, GH1, GIPC1, CDC45, NUPR1, STK32A, PSMC4, MED18, GNG3, PITX2, CECR2, GAB1, RAC2, TIMELESS, TSC1, BCL9L, ATF4, HOXB4, SHPK, ABCE1, EIF4EBP2
Column: pone.0200003.s006.txt--Unnamed_584

Genes (262): KCNS1, TNFSF15, OXA1L, DPYSL2, PKLR, HNRNPDL, CHID1, ZNF354B, CYP2A13, CREB1, ATL1, HERC1, AHR, FTSJ1, SMO, DRD3, ANXA1, RPN2, RRAGB, HLA-G, DHH, OR52E4, HSPA1A, HSD17B12, MYO1C, CNIH2, NRP1, GSS, USP2, PIK3CG, LYVE1, ENO1, SEMA6C, KLRF2, ZNF85, AP2B1, CCL18, PNPLA7, MC2R, VPS8, DPEP1, PSMD8, RPS9, COL3A1, RRAS, CLXN, LMO3, ABCG8, IL4, COL4A1, PRKAA1, HDAC6, IFNG, COA1, RAB1A, SCN1A, KIT, NAPSA, BMPR1B, GNPNAT1, NTN1, CA2, ATXN3, EN1, CHMP1A, MED8, IFNA7, MBP, CLSTN3, FOLR1, CABLES2, SRCIN1, POLN, IFNA8, RESP18, LDLR, HOXD9, MYL10, GJA10, TOMM40, UGT3A1, FLRT1, SMYD3, RAB8A, PEBP1, PRDM13, OR9G9, CCL4, TRPM6, RPL22, CHIA, SPNS3, DPP4, EPHA7, CPT1B, HSP90AA1, ANXA3, MACIR, MAP3K19, MATN1, OVOL1, GABBR1, MSTN, PI4KB, ZNF135, GTF2H1, PSMB7, SIT1, DDIT3, RBM4, ABL1, SGIP1, AREL1, CASP8, PAK2, ABHD5, ZFAT, RBX1, LPAR1, SMAD4, DPY30, HTR1A, GFI1B, OAZ3, TRAPPC8, GAPDH, BLOC1S3, CDK4, NCK2, RACK1, INSRR, RNF19B, SIRT2, CACNA1A, PLXNB1, CNTN2, PSMD2, CEBPZ, FASLG, SLC6A4, FLNA, PACS1, FOXL1, RGS9BP, NUP98, EDN3, AREG, MNT, FLII, ATG7, CRACR2A, ALCAM, PPY, RTN4, FADS6, SLC2A1, COL1A1, CTSB, NUP58, ZP3, PFN2, HRG, PLAAT4, FARP1, PEX1, ADRB2, CEP290, HIVEP1, MUC6, FXN, HIP1R, GFI1, FBP2, MDK, PF4, OR7G1, SIRT7, CIB1, PLPPR4, MGST3, FOXA2, WDCP, PREX1, GPR65, LDHAL6B, PLA2G4F, EDN2, NPAS1, ATP2B4, CYSLTR2, AP4S1, PCBP4, LIMK1, GATA3, CLU, CCND1, CNOT7, TST, FOS, NGFR, RGS20, LEFTY2, PICALM, CRYAB, POP1, REN, UQCC1, WWTR1, LPL, CCNL1, ZDHHC18, ATP5MC2, KDM6A, FBXO11, FGF22, RAPGEF2, SHROOM3, APLP1, ORC2, CAPNS1, FEZF1, UCN, LRRK2, NF2, RAB12, TGFBR1, SPRY2, CNGA2, DDIT4, ATP6V1B1, PI4KA, KIF20B, BOK, SDC4, COL22A1, USH2A, FANCC, ZFP36L1, WNT7A, PPP1R12B, TRPC1, SH2D3C, DNAJB1, CNOT9, TCF21, APP, MYL1, ZNF768, MRE11, ATP6V0A1, HUWE1, HTR2C, VASH1, STRN4, USP34, NAB2, MMP9, NRAS, TOP2A, AP4M1, POLR2L, MSRB1
Column: pone.0200003.s006.txt--Unnamed_585

Genes (264): GLIS2, TAS2R14, UBE3C, RIPK1, ANGPT1, SRF, ID1, PSMB10, PF4, EML4, EPS8, NR3C2, CLCN3, LILRB2, INTS9, MKNK1, PTPN20, PCDH8, FARP1, SP3, RDH5, FLT3, MDFIC, PRKAR1A, IL17F, USP9X, PHKA2, REEP2, NNMT, NR4A1, CTCFL, CDK13, AVPR2, MT1A, GABRE, ACE, PPP1CC, SPP1, MRPS30, COX6B1, GALNT6, PHLDB2, REG3A, LONP1, BECN1, TUBB3, SOCS7, LRFN4, PSMD9, MKKS, PSMB9, TRPM2, PCSK6, PHKG2, ASS1, IPMK, BCL2L1, CACNB3, RAB3A, PIGV, HSPH1, PKHD1, MAGI2, NRP1, ANOS1, PTCH1, CEP76, FES, MMP14, TIPE3, PLAAT3, SLC18A2, LDLRAP1, POLB, E2F8, GOLGA6A, DDX60, RTN3, OR2G3, SYF2, SNAP23, HSPA1A, DNPH1, NR4A3, SMAP1, TNFSF14, WNT3, HTATIP2, HYAL4, DNAH14, FLOT2, ATP6V1A, TPT1, SHBG, CAMK2G, CDON, GRIN2A, AURKA, MRPL46, CD180, ARHGEF12, WNK3, KLC3, TMC1, VAV3, THBS1, OXTR, FNTA, GAB1, NUDCD2, MYH8, TNFRSF13C, TCF7, AGTR2, TNRC18, CHCHD6, SLC22A16, MTR, SNX18, H4C1, SPSB1, FXYD5, GABPA, ABHD10, RPS6KB1, MBOAT2, OR5D13, MAP3K4, PLCE1, CNST, COL5A1, SEMA6C, FAT2, BTRC, BMF, DRD3, LARGE1, DYSF, MYBBP1A, RPN1, USP25, SLC14A1, BCAN, BCOR, LHX8, IDH3A, ZNF593, TSPYL2, RPS2, FBLIM1, ITGA6, RHOBTB3, SDSL, MSX2, SLC6A3, PIAS4, MECP2, SMAD6, GAS2L1, C1GALT1, PRKAG3, CAT, FOSL1, HSPA1B, ITPR1, SCN3B, FANCC, CCL20, CASP8, OLIG2, FGF10, ANKRD50, TESK2, CDK14, SOX9, PLPPR4, VEGFC, FZD1, CSK, FOXC2, LIMK1, CLDN12, NOTCH1, FYN, HDAC4, GLRA3, FOXD4L4, TAS2R42, FFAR2, PSPC1, P2RY12, ZCCHC24, AKAP9, SDF2L1, PSMC4, PEX7, CALM1, PRLR, CHUK, TENM2, FOXA1, FRY, CD3E, MED25, MLC1, SEMA3C, TUFM, PSMA8, MBL2, SMC4, CCDC63, POMK, HYAL1, RPS5, SS18L1, FXYD4, MRGPRE, PPP5C, DARS2, DUSP12, TRAF6, PNPO, ARHGEF4, N4BP1, ACSL3, CA9, USP44, KRT35, DKK1, ZNF536, MAPK8, RNF17, SGCB, TBC1D5, TFAP2D, EDN1, KIF24, PTPN1, UBE2V2, NDRG4, SOX17, TBC1D2B, MRPL45, DERL2, FGF16, IMMP1L, SMO, CAPZA3, HDAC2, SNX27, PDE1B, FLNA, TIAM1, BICD1, PMCH, SSTR2, NRG1, SYK, LEO1, MEPCE, TRIM66, TPPP, PIKFYVE, STAT6
Column: pone.0200003.s006.txt--Unnamed_586

Genes (261): PYGM, MCL1, LRP2, SGF29, RELN, OR52H1, G6PC2, LRRTM1, RTN4, NRP1, GPR15, PSMB6, HIF1A, FEZF2, TP63, CARTPT, NELFE, MPHOSPH10, TNNT2, USP17L5, FYN, CECR2, KLRK1, GABRA6, SMURF1, PKN1, DOCK1, CNFN, CPLX1, ZFP37, E2F7, IFT43, TGFA, ADCY2, IRF4, RER1, ADARB1, NLGN3, RAB3IP, PTGFR, FOXRED1, ING2, EPHA7, RASL12, ARPC1A, NGFR, RRM1, SLC15A1, ATP2A3, SYT17, STK17B, VAV3, HSPA8, KCNMA1, LPL, LRTM2, IGFBP1, LHB, ARAF, FGF13, NRF1, KLF7, NAPB, PNOC, MORF4L2, OR8K3, AXL, CDKN2D, DTL, RNF41, SEPSECS, PKD2, CCNB1, ALG1, ACADM, POLR3D, SKP2, RPL13, BMP4, MRPL16, C1QB, CDO1, NCKIPSD, PTPN2, SHROOM2, RETREG3, MIXL1, DNASE1L3, STYK1, TNFRSF12A, NDFIP1, ATP5MC2, SIRT1, PIWIL1, NUP54, ABR, PDGFA, USP44, IRF5, TMED2, ERBB3, OR4D10, AURKA, SMAD4, EEF2K, YOD1, NRG1, SPATA18, SYT12, PRAME, SYT9, HR, NPC1, PPP1R1B, IL37, KCNJ13, SNAP23, CACNG8, IL4R, ENY2, IL13, CNR1, GBX2, PTEN, TDRD6, SSU72, SMARCE1, KCTD11, IQGAP3, KAT7, DTNBP1, ATP6V1C1, RASGEF1A, SGK2, IRAK1, SLC36A1, NLRP1, ATP10A, RPL7A, CEP76, RPLP1, USP33, C4B, PLA2G4A, MAP2K2, NSMCE1, DNAJA3, ANO1, GDF5, PIGO, RACGAP1, LIF, SNAP91, MAPT, ALPK1, IFNA17, POSTN, SNX6, USP17L3, FOXC1, MCFD2, NR1D2, NOG, RAB11FIP4, AGO2, ADAMTS15, ADAM10, MAPK10, PLXNB1, GALNT7, PSME1, FEZ1, JADE3, TUBGCP5, PARL, STK11, SDCBP, GLI2, CCR3, MLPH, NYX, ARHGEF3, UCN, ALPK3, CCK, ERAL1, SYT16, SIX3, KHDRBS1, HDAC5, PSEN2, POLK, ABCA1, PIP, GOT1, DCN, FAM168B, HSD17B12, TLR9, HYOU1, TFIP11, RIOX1, EPHB2, CEP128, PDE6G, RAPGEFL1, SLC6A15, CHRM5, IFIH1, SNCA, EREG, LRGUK, USF2, TPM1, APOF, DLD, EDNRB, ALKBH1, ADCY8, RPL15, OR2M4, CHP2, PRKDC, KCNJ5, MRPL53, APPL1, PTPN23, NFIB, S100A8, NODAL, ESR2, RBP4, TRIM11, CACNB4, PAX2, RECQL5, DSEL, ARHGAP36, NUDT1, PLAGL1, SIRT2, NECTIN2, TIPIN, SGPL1, PLPP3, NME7, EXOSC1, SPTBN1, ZSCAN21, FMR1, H3-5, SMPD3, GJB2, LCE2D, NKAP, EXOSC2, RPL7, LRRC4B, NES, TADA2B, NLGN1
Column: pone.0200003.s006.txt--Unnamed_587

Paper: PMC6049916 (part 111 of 145)
